Paper: PMC4039335
Source: Rummagene, which extracts columns of genes from supplementary tables. Genes are given as human symbols even where the study used another organism, and not in the table's order.

Column: 1471-2407-14-352.pdf-2-Protein
Genes (7): SLC2A12, AMACR, CA9, ACOX3, SLC2A1, DBP, PDK1
